Gene lists read by software from the paper's tables and supplementary files (Rummagene). Names were converted to human gene symbols, whatever the organism studied; row order is not kept.

Genes (7): ATF4 HSPB1 FTH1 ACSL4 MELK MUC1 SLC3A2
Column: 13062_2024_Article_530.nxml-Table_1-Targets

Paper: PMC11391853
